Paper: PMC8159745 (part 3 of 3)
Source: Rummagene, which extracts columns of genes from supplementary tables. Genes are given as human symbols even where the study used another organism, and not in the table's order.

Column: 41380_2020_669_MOESM16_ESM.xlsx-ST12C-Unnamed_8
Genes (1032): MTRR TSHB SRCAP SCN2A HGSNAT NEDD4 MCOLN1 POC1A UBAP2L KIF2A VRK1 HESX1 SLC6A1 GRIA3 FGFR2 CHD2 GTPBP3 NDUFS7 AARS1 GNAS NAA10 APTX ANO10 ALG2 TRAPPC9 POMT2 ATCAY FAR1 MLC1 NDUFV1 BUB1B WNT5A CPS1 GABRA1 ATP8A1 OLA1 NALCN ALDOB FGF14 WFS1 SLC25A1 POMT1 TTC19 HMBS SLC25A15 PIGL GCH1 ERCC6 ENTPD1 DCX SSR4 CNNM2 TBX1 SLC26A4 ASNS ATP6AP2 PUF60 FGFR1 SLC33A1 LRP2 GPI EP300 DDC NPC2 SPART GLUL ATP8A2 PRPF40B TSFM SOX11 DOLPP1 PPT1 PGK1 GFAP SLC2A2 LBR PLA2G6 SLC9A6 L2HGDH MAT1A SMARCB1 PSPH MTFMT BBS1 CACNA1D HMGB3 PTPN11 LARP7 ASXL1 EYA1 ARID1A SOS1 KNL1 PHGDH TACO1 PPOX OCLN PHF12 SOX10 DIS3L2 IRX5 VEGFB PSMA7 HUWE1 SZT2 DMD AASS ZNF711 PDGFRA XYLT1 NDUFAF2 TBX22 SLC17A5 NHP2 SBDS DHCR24 ADNP GCSH TSEN54 TASOR PCDH15 EHMT1 SPRED1 TGFBR2 CORO1A PURA FMN2 ATP7A IQSEC2 TUBA8 BBS4 NLGN4X LIG4 KYNU CTSA GTF2H5 EXOSC3 SHH SMPD1 CBS KIRREL3 NDUFAF4 MOCS1 PIGO FMR1 GNPTG MMAA FOXG1 ABCD4 CLCNKB NGLY1 PRSS12 SLC12A1 RPL5 MAP3K12 SGSH TTC8 ALDH5A1 RPGRIP1L ALMS1 MMACHC DPM2 AP4M1 TPI1 MYO1E CLN5 GLB1 LRP5 EPG5 ASPM MKKS KCNH1 PGAP3 BBS7 COA3 SEMA3E DLG3 CHST14 METTL23 PTCH1 POLR3B ANO1 PRODH MCCC2 PAFAH1B1 RPIA ACTL6A LAMB1 MKS1 MAOA OFD1 NTRK2 CTNNA2 IL1RAPL1 PPP2R1A SLC3A1 STX1A MYO16 MCCC1 GLDC GNS PDP1 KIF5C DKC1 SHANK3 MANBA POLG TGFBR1 SETD5 MCPH1 ATRX DDX3X PORCN RARS1 SLC9A9 SMARCA2 RNF125 PLCB1 FOXP2 AFF4 ALX3 ASL PEX6 PEX14 CLN3 AGO1 SALL1 CDT1 ALX4 PCCB KMT2A FAM20A SMS GAMT UBE2A KDM6A ATP1A3 SUCLA2 ACTB TMEM165 SDCCAG8 BRWD3 SPAST SFXN4 MPC1 ETHE1 FTCD ALDH18A1 MED12 ARIH1 KCNB1 TUBB2B NBN SIX3 KRAS ZNF224 CDH19 SIL1 ZNF292 RAD50 RAB23 FASTKD2 GRIP1 TGDS MID2 TMEM70 RTEL1 EIF2B4 CLPB MOGS STAMBP ATP6V0A2 ACADS PCCA DDX11 DAG1 ROGDI ATP5F1E RAD21 MMADHC PYCR2 TSC2 COX15 COX8A PC LZTFL1 NPC1 DLAT MLYCD KATNB1 THOC2 NOTCH1 PEX16 ECHS1 CLCN7 SYP HPD CLCN4 HOXA1 MBD5 CLIC2 NAGA SPINK5 MPDU1 ZDHHC9 ADAT3 MED15 ABHD5 TAT TSC1 PLXDC1 TANC2 SIK1 DDHD2 TFAP2B HCN1 AKT3 ARG1 IDUA ATP8B1 RTL5 SETD2 AP1S2 PDSS1 TMEM240 FTO SERPIND1 DPM1 IER3IP1 DPAGT1 RBPJ ELAC2 TNNT2 VPS33B ABCC9 PAX2 ATM MYT1L ACADSB CLCN1 KCNT1 IDS KAT6A PEX19 UQCRQ FRAS1 UPB1 PAX6 PEX12 GNAO1 NDUFS2 BTD ARSB GCK VIPAS39 PAX8 SLC35C1 PHIP DDX59 RNASEH2C LRP1 RBM10 KCNJ10 AMOT ALG12 PAX3 CWF19L1 SAMD4A SCN8A GRIK2 AGK COPS2 ABCD1 GJC2 COX6B1 ARFGEF2 DMPK DOCK7 PIEZO2 AFF2 PLK4 PIGT GMPPB KCND3 PIK3R2 DOCK6 NDUFS8 SLC39A4 DBT FGD1 ARL6 CDK6 KIF11 KCNJ11 KCNQ2 TRIM37 AUTS2 TMEM237 ABAT NDUFS1 HLCS NSD1 BBS9 COLEC11 NSUN2 ZSWIM6 ARID1B GATAD2B VPS53 ARHGEF9 OGT MVK LARGE1 GORAB LAMP2 KANSL1 ALG13 AUH OTC ASAH1 IKBKG SPG11 AGO2 CDKL5 PEX7 PEX1 XPA OAT MAP2K1 PPP2R5D CPAP ERCC3 IVD CKAP2L MBTPS2 SACS TWIST1 DNMT3B CLN6 WASHC4 RAB3GAP2 SETBP1 TMCO1 ACTG1 BMP4 SASS6 ZNF335 NUP62 MMUT GK ZIC1 ASXL3 MEF2C INPP5E TAF2 HEXA WDR81 TUBGCP4 DLD MED23 TSHR SLC1A1 PSMC4 MYCN SCN1B ADSL AVPR2 NF1 HNRNPU RPS6KA3 ARSL NEU1 SLC16A2 DNAJC19 DLG4 DYRK1A CBL TMEM231 ST3GAL3 DDR2 YAP1 TRAPPC11 COQ2 ZEB2 PEX3 SLC35A2 PUS1 PET100 SPR TUBB PNP PACS1 SUMF1 FBN1 IFT27 DHFR SYNGAP1 SNIP1 GMPPA SLC25A22 RPL35A TMLHE CANT1 WDR45 EFTUD2 CTTNBP2 PTRH2 ATP13A2 RAB40AL CRADD HCCS LAMA1 NDUFS3 ANKRD11 UBR1 TCTN3 RAC1 CDON BCKDHA MYH7 KCNC3 FREM2 LAMA2 RAB18 ESCO2 IFIH1 VSTM4 GLI3 GDI1 SYNCRIP B4GALNT1 SERAC1 GPC6 ZFYVE26 CEP85L PPP2CA BRAF MAP2K2 MAGEL2 ARL13B RNASEH2A RPL26 PGM3 FBXO31 RPE65 KIF7 ALDH7A1 NDST1 DYNC2I2 JAM3 HAL ANKH COX10 CREBBP ZNF483 ACVR1 NFIA DCHS1 PAX1 GNPTAB NT5C2 PCNT ZBTB18 MGAT2 IFT172 FA2H FLVCR1 MASP1 FUCA1 ZMYM6 JAG1 MAF EIF2AK3 FOXRED1 NDP ERCC2 ATP1A2 ANK2 SOBP PTS PEX2 GM2A KCNQ3 GPT2 BSCL2 SARDH LAMC3 NHS HYCC1 MNX1 THOC6 BBS2 PLB1 PDHA1 DMXL2 MMAB THRB L1CAM ARSA ZIC2 LRPPRC SLC46A1 RDH11 TREX1 SLC35A3 TRNT1 MAN1B1 EMD BBS5 ASS1 HIVEP2 DNA2 MID1 TERT STIL NOP10 COG8 SLC39A12 PRF1 CDK5RAP2 ALDH3A2 HRAS GPC3 SHROOM4 USP7 ANK3 NDE1 PCDH19 MYO9B DHCR7 CHKB IGF1 SLC6A8 PGAM5 DPYD CSPP1 MYH9 ALG6 CD96 ELOVL4 SYNE1 EZH2 B3GALNT2 FBXL4 SRP72 NEXMIF SUOX SDHA HEPACAM FAT4 B3GAT3 OPHN1 COL4A2 MED13L GAD1 TUBGCP6 RECQL4 KCNJ1 ERCC5 PIK3R1 PPP1CB LIAS BOLA3 GRIN2B KPTN RBM28 CPED1 PHF6 CASK ARX DCAF17 RIT1 GSS POMGNT1 CRBN SPTAN1 MPDZ HPRT1 MTO1 TUBA1A RAB3GAP1 PDHX BCKDHB AHDC1 UBE3A NDEL1 AFG2A PEPD PDSS2 SRD5A3 GABRB2 ACO2 GLI2 HDAC8 RARS2 ADAMTSL2 TPP1 PDE4D ATR TUBB4A TGIF1 SRPX2 SERPINA1 TMEM216 GUSB PNKP MAP3K1 CNTNAP2 IDH2 MPV17 ACAT1 ZC3H14 MECP2 RAB39B CA8 FKTN BBS12 MEGF10 MTR QARS1 SLC6A3 BCAP31 ERCC8 SREBF2 KCNA1 CRPPA TCF20 ABCC3 MIB1 AP4B1 ACSL4 TBC1D20 PCLO RBBP8 CERS1 MPLKIP NRAS SPECC1L AGA GALE PIGN HADHB AKT1 TTI2 AP3B1 FOXP1 DEAF1 EDC3 TUSC3 SUCLG1 CACNA1A USP9X CC2D2A TECR ZBTB24 GNB1 ARHGAP11A NSDHL VPS13B CYP27A1 PSMB8 CCBE1 DYNC1H1 JUP PTDSS1 CHD7 RLIM TENM3 CAMTA1 CLCNKA MED17 CTCF DPYS AGPAT2 SAMHD1 KCNJ6 PTEN BCS1L SMC3 HAUS2 ITPR1 HSPD1 SLC12A6 WDR73 BLM KAT6B COA8 AHI1 GNE BRAT1 TBR1 CDK13 SNAP29 PGAP1 SMAD4 SMARCE1 TLK2 TCN2 SMC1A HADHA ZNF81 CYP24A1 B4GALT7 LHX3 ALG1 ACY1 KIF21A COL4A1 TNRC6B UMPS CEP152 DYNC2H1 PRKAR1A NR2F1 SOX2 TMEM67 PEX13 PRPS1 PSAP PEX10 CACNA1I USP46 D2HGDH PEX11B CDH15 RRM2B SC5D STXBP1 UROC1 KCTD7 RTTN CNGA3 C2CD3 INKA2 SLC25A12 COX14 KCNK9 CPEB3 GJA1 SKI WWOX SLCO1A2 MAN2B1 GRIN1 HABP2 PMM2 GJB1 BSND CLN8 AMT PIK3CA TBL1XR1 CHAMP1 SNX14 KDM5C ALDH4A1 DARS2 GATM SMOC1 RAI1 ACSF3 RNF113A TNKS2 ATIC NDUFAF3 TRIP12 AAAS ZC4H2 STRA6 ATP2A2 CEP290 INSR TAF1 CUX2 SEPSECS ACADM LYST GALT CTSD DNM1 ST3GAL5 KIF4A RNASET2 ARHGAP31 QDPR SATB2 COG6 ALG11 PROC OCRL WDR62 TCF4 SPTBN2 KDM1B WASHC5 PIGV COX7B NIN FH CPLANE1 KMT2D SAR1B GRIN2A PQBP1 VLDLR NFIX CUL4B PGAP2 PARN FBXO11 PAK3 PEX5 RAF1 CCND2 ERLIN2 EBP NKX2-1 NDUFA1 PAH CTDP1 PPM1D SCN1A BCKDK CTNNB1 TBC1D24 PHF8 UBE3B NDUFA10 LDHC COQ8B HAX1 STT3A BCOR MFSD8 BRF1 CHMP1A COL11A2 SCO1 SIM1 RFT1 POU1F1 XPNPEP3 PLP1 ORC1 HDAC6 CHRNA1 TUBB3 DHTKD1 ZBTB16 EGF ALX1 TSPAN7 KDM2B VPS35 CHD8 SLC6A17 STT3B HERC2 AP3M1 FOLR1 GLUD1 AHCY NDUFS4 EARS2 NUDT16L1 COL4A5 SETDB2 NAGLU EFNB1 SHOC2 BMPER NRXN1 ZBTB20 NEO1 NDUFAF1 AMPD2 POGZ FAM177A1 TRMT10A THUMPD3 NDUFAF5 HSD17B10 KIF1A AP4S1 FGFR3 POLR3A RNASEH2B BBS10 MASP2 ALG3 GLYCTK C12orf57 SLC7A7 HCFC1 ZMYND11 POMK SMARCA4 SNRPB HIBCH MAST1 TUBG1 ROR2 ASPA NIPBL AIFM1 MGP ADAR ABCC8 PANK2 GUCY2D MTRFR TFAP2A PEX26 PNPLA6 SLC2A1 WAC CEP135 GPR84 CCDC88C EDA FKRP UPF3B COX20 PPRC1 FLNA SYN1 PYCR1 AIMP1 EEF1A2 GNPAT MTF1 NEK1

Column: 41380_2020_669_MOESM16_ESM.xlsx-ST12C-Unnamed_9
Genes (1036): MKKS MLYCD CPS1 GNE APTX CANT1 PPP1CB ALX3 CBS GCH1 ZSWIM6 NDUFAF5 ATIC NEK1 NDUFV1 EIF2AK3 FOXP1 AP4S1 HPD GNAO1 PARN FBXO11 USP9X LRPPRC HCCS ACSF3 ERCC3 POMT1 PCDH19 ALDH5A1 SLC6A3 ARID1A THOC2 ZNF335 BMP4 CHD8 LHX3 NBN COX15 NDUFA1 FUCA1 FAM177A1 PPP2R1A DLG4 NDUFS3 PAX8 SRPX2 TASOR NDUFS7 SYNE1 KCNJ1 HADHA TBC1D7 TUSC3 COX20 SRP72 MTF1 MFSD8 SLC2A1 VPS33B TSEN54 PSMA7 RPS6KA3 BBS5 RPIA SLC7A7 EZH2 GNPAT PEX10 CLN6 RAB40AL PIGW CLN3 CORO1A FLNA MOGS RBBP8 NT5C2 MAOA TMCO1 FGFR1 PIGV MEF2C RPL5 NDUFAF1 SLC35A2 NR2F1 CDKL5 HGSNAT SAMHD1 DDX59 ST3GAL5 HERC2 MTRR BCKDHA PTDSS1 SLC25A12 COX7B SERPIND1 COPS2 ARL6 PDSS2 RPGRIP1L SPART SLC2A2 SRCAP RIT1 PAX2 MAP3K12 NPC1 CEP290 PEX6 NSDHL UMPS PAX6 ACY1 DHCR7 TNRC6B SERPINA1 EDA TMLHE FAR1 GRIK2 GPT2 EXOSC3 PEX7 DKC1 MMAA SMC3 PGAM5 ZEB2 IFT172 WASHC5 USP7 DHTKD1 ZBTB20 TNKS2 SUCLG1 ACAT1 RAB3GAP1 ARSA CTCF ALDOB PPRC1 CTNNB1 PPOX NRXN1 GPC6 FASTKD2 UBE3A TMEM216 GLB1 ROR2 HAX1 TGIF1 ZMYND11 SYN1 KIF7 SLC35C1 MASP2 TSFM SLC3A1 FOXP2 PPT1 AP3B1 VLDLR ALG1 RNF113A TUBGCP6 PET100 ARHGEF9 KIF4A PLB1 DOCK6 NEDD4 DDHD2 MTRFR HAUS2 SACS TECR ASPM JUP MID1 KCNJ6 AHCY CLN5 POMGNT1 FGFR2 NDUFS2 PIK3CA RAB3GAP2 ASS1 HESX1 THOC6 TACO1 CLCNKB CASK STT3A PDGFRA NEO1 CACNA1D MEGF10 AGO2 PCCB KCNQ3 COL4A2 CDK13 IDS CA8 HADHB DYNC2H1 SMARCA4 ANO1 DARS2 SOBP MGAT2 CHD2 CEP152 CLCNKA DMPK RTTN AFG2A GTF2H5 LBR PAX1 SOX2 IQSEC2 TBCE GPC3 SMC1A PMM2 CDT1 CD96 JAM3 SDCCAG8 KIF2A ANO10 KANSL1 AGK AAAS NAGLU FBN1 MGP BCKDK ORC1 MAGEL2 DHFR SLC25A22 SHANK3 LARGE1 RAB18 UBE2A NF1 KDM6A PROC ANK2 MYCN ZNF81 MED13L MKS1 WASHC4 GCK ARL13B HCFC1 AUTS2 MIB1 KPTN NKX2-1 HDAC6 BSND ATP1A3 SUCLA2 COQ8B PORCN FMR1 LZTFL1 IFIH1 SLC9A6 COL4A5 SMARCB1 GM2A DLAT PUS1 PIK3R2 NDUFS8 ACSL4 PSPH RARS2 SCN1A WFS1 IRX5 GRIP1 TAF2 LIG4 ZC3H14 SSR4 TTC8 PHF6 SLC25A15 MMADHC MAT1A MPC1 SYNGAP1 EMD PSMC4 VRK1 ACTB PEX12 SLC17A5 TRNT1 MCCC2 ACADS SLC16A2 BBS9 UPF3B GABRA1 ELOVL4 SLC9A9 AFF2 CHD7 PSAP ZBTB18 IDUA L2HGDH CTSD PPM1D BCKDHB FRAS1 CCDC88C CTTNBP2 SIM1 KDM5C PTEN NAGA ROGDI TNNT2 NEU1 BTD FTCD MPV17 PGAP3 AVPR2 CTDP1 ATP6V0A2 EDC3 ACTL6A ARX FGF14 CLCN7 AHI1 ZIC1 ALDH3A2 EEF1A2 ALG13 VSTM4 CBL ERLIN2 EP300 ASAH1 RNASEH2A FKRP GNS POLR3A HUWE1 SHOC2 OCLN SLC12A6 RBM10 HSD17B10 AARS1 SUOX TFAP2B ALG2 MED23 ASXL3 ATP1A2 KIRREL3 AP4M1 CHRNA1 AP4B1 GJA1 NOTCH1 PGK1 DDX3X KIF5C MANBA MCCC1 NDUFS4 C2CD3 PEX26 MPDZ PANK2 CRADD RAB23 SNAP29 DMD ALX4 TREX1 SMARCE1 TRAPPC11 TCF20 SLC35A3 RAB39B NLGN4X DOLPP1 LDHC SNRPB NFIX TGFBR1 ASXL1 MCPH1 PPP2CA COLEC11 OLA1 COG6 AKT1 ATP8A1 CEP135 PTCH1 TUBB2B RNASEH2C GK SCO2 EHMT1 CEP85L UPB1 KATNB1 BBS7 LIAS PLP1 ERCC5 DCHS1 XYLT1 ITPR1 CWF19L1 PIGO NOP10 IER3IP1 AMOT PAX3 FBXO31 CLPB MMAB ZIC2 TCF4 AIFM1 KCTD7 HIBCH LAMA2 CHAMP1 GMPPB ACVR1 GMPPA TANC2 GFAP FMN2 CUX2 BCOR GAD1 TCN2 AGPAT2 CTSA PGM3 GAMT THUMPD3 CRBN RPL26 SLC6A1 SLC6A17 TBC1D20 DCX ABCC8 KCNB1 NDUFAF4 PNP SFXN4 VPS53 TTC19 ATP7A NDUFA10 PNKP SPTBN2 FLVCR1 FGFR3 SPG11 JAG1 DDC SCN1B SERAC1 SGSH B4GALT7 NAA10 SLC39A12 ATP8B1 ATP8A2 SLC39A4 TUBB4A SLC6A8 MAF EBP GUSB TBX1 HEXA QDPR LAMP2 CHMP1A CNTNAP2 EFNB1 MTFMT TBL1XR1 CACNA1A KCNT1 SZT2 XPA SLC1A1 DYRK1A NHP2 CDK6 NDST1 SETBP1 IVD ATP6AP2 OTC AMPD2 USP46 SASS6 CC2D2A COL11A2 EIF2B4 ZBTB16 BUB1B NFIA CTNNA2 RBPJ RAD21 GLUD1 YAP1 MYH9 KAT6A MYT1L ATM RNASET2 CRPPA TUBG1 HSPD1 MOCS1 KRAS GLUL ALX1 ZNF483 PRODH PLA2G6 BRAF GLI2 MYO1E PIEZO2 ERCC8 ARHGAP11A CPAP D2HGDH VIPAS39 FAM20A KYNU PDHX UROC1 SCN2A GTPBP3 COG8 EPG5 PEX11B NDEL1 ETHE1 AP3M1 HCN1 PDHA1 PLXDC1 IFT27 DPYD NRAS FOXG1 SCN8A OAT ZFYVE26 PUF60 ANK3 OPHN1 ASPA TRMT10A ADSL TSPAN7 ADAT3 PTS PCDH15 ALDH7A1 L1CAM PSMB8 B4GALNT1 CLIC2 KNL1 PAK3 RLIM IL1RAPL1 CHKB POLG METTL23 TCTN3 AIMP1 PEX14 NGLY1 UBAP2L NTRK2 CERS1 ATCAY STIL SIK1 SLCO1A2 PEX16 TGDS ABCC3 SLC46A1 HNRNPU ALG11 GRIN2B MTR WDR81 PURA HYCC1 WNT5A B3GALNT2 CACNA1I GORAB RAD50 TTI2 STXBP1 ZNF711 ACADM DPM1 TMEM70 COL4A1 MTO1 PEX2 ALDH4A1 PACS1 HEPACAM SHH PNPLA6 PDE4D VEGFB B3GAT3 TRIP12 OFD1 TMEM237 MED17 POU1F1 SHROOM4 SPAST PDSS1 DPAGT1 BBS4 GNB1 GNPTG TSC2 DDR2 TRIM37 BLM PDP1 TWIST1 PEX19 DHCR24 AKT3 GPR84 MNX1 AGO1 TSHR ZNF224 HABP2 LRP1 NHS UQCRQ BBS2 KAT6B TUBA1A PRSS12 RAI1 MAP2K1 NIPBL MAN1B1 KDM2B PGAP1 CYP24A1 SPTAN1 MPDU1 TLK2 UBE3B ZDHHC9 SLC33A1 DLG3 BBS1 PLK4 CAMTA1 EFTUD2 FH KIF1A PIGN RNF125 CLCN1 RPE65 TAF1 ALMS1 TSHB SEPSECS ST3GAL3 SCO1 MPLKIP DNAJC19 DNM1 ARG1 VPS13B WWOX TERT ACADSB SRD5A3 HDAC8 BRAT1 SBDS FKTN ZMYM6 BMPER CNNM2 ARSL AUH SAR1B AFF4 SIL1 TUBGCP4 TBX22 AGA KCNJ11 STT3B BSCL2 RBM28 DPM2 ADAR PLCB1 COQ2 TMEM67 THRB RARS1 BBS12 ARSB CCBE1 HMBS PCLO WDR62 COX8A TFAP2A LRP5 STRA6 RRM2B FGD1 SUMF1 SEMA3E DIS3L2 NSUN2 SIX3 ECHS1 IDH2 PQBP1 SMPD1 ZC4H2 XPNPEP3 SETD2 SNIP1 GRIA3 KMT2D PHGDH COA8 MBD5 DYNC2I2 ANKH MAST1 SDHA PIK3R1 PAFAH1B1 TBC1D24 FBXL4 PAH LRP2 POMT2 FOXRED1 FOLR1 NSD1 MBTPS2 ARIH1 ZBTB24 RAC1 ELAC2 COX14 GJB1 SPRED1 KCNH1 CPLANE1 KCND3 MYO9B CKAP2L ENTPD1 PEX13 ADNP KCNK9 PCCA PEPD TMEM165 PCNT OCRL PHIP SOX10 CPEB3 ARFGEF2 GRIN2A LARP7 PYCR2 NDUFAF2 GATM ACO2 SYNCRIP BRWD3 GSS SNX14 SETD5 CNGA3 STAMBP GUCY2D STX1A SMOC1 UBR1 DOCK7 PHF12 INSR RAF1 NIN DLD HPRT1 SPR RTL5 MMUT SARDH COX10 GLYCTK LAMA1 SPECC1L MYH7 ERCC6 GNPTAB POLR3B GATAD2B TRAPPC9 ARID1B KCNC3 POC1A MED15 NEXMIF ADAMTSL2 KCNJ10 TPI1 LAMB1 EGF GLI3 PHF8 ALG3 NUP62 CPED1 CDH15 ABCD1 PEX3 GPI DNMT3B PGAP2 BCAP31 ATP13A2 ZNF292 PTPN11 ATP2A2 EYA1 CREBBP PEX1 TGFBR2 MED12 CCND2 GRIN1 PRF1 SOX11 CSPP1 COX6B1 KDM1B IGF1 GDI1 GLDC GNAS WDR73 TMEM240 KCNA1 BRF1 C12orf57 KMT2A WAC CLCN4 AMT CYP27A1 HMGB3 ABCC9 TENM3 SKI SMAD4 PPP2R5D MAN2B1 ATP5F1E TPTE COA3 ALG12 RTEL1 PEX5 POMK TUBA8 PRPS1 SC5D DPYS IKBKG POGZ NALCN VPS35 EARS2 CDK5RAP2 SETDB2 KCNQ2 DDX11 HAL ACTG1 AP1S2 RNASEH2B FREM2 NDE1 PYCR1 KIF11 ALG6 INPP5E SAMD4A SYP CHST14 TUBB3 TMEM231 MASP1 ARHGAP31 GCSH HLCS SLC25A1 ABCD4 ERCC2 TBR1 GALE NPC2 MYO16 DYNC1H1 CDH19 FTO ALDH18A1 MID2 GALT AASS NDUFS1 SOS1 CUL4B TPP1 TUBB BOLA3 RDH11 DEAF1 SALL1 DBT MCOLN1 DAG1 ABAT ATR GABRB2 MMACHC INKA2 WDR45 KIF21A DNA2 SATB2 PIGL CLN8 LYST ESCO2 SPINK5 OGT HRAS LAMC3 SLC26A4 ABHD5 PTRH2 RFT1 FA2H MAP2K2 PRPF40B SMARCA2 HIVEP2 FAT4 BCS1L ANKRD11 PRKAR1A MVK MLC1 AHDC1 SREBF2 BBS10 ATRX SMS ASL HOXA1 NDP TSC1 GJC2 MAP3K1 RECQL4 DMXL2 SLC12A1 PC RPL35A DCAF17 MECP2 PIGT CDON TAT ASNS NUDT16L1 NDUFAF3

Column: 41380_2020_669_MOESM14_ESM.xlsx-kME_Neurons-Unnamed_6
Genes (9): ANPEP CD2 CD9 CD6 CD5 CD4 MME CD7 CD8A

Column: 41380_2020_669_MOESM14_ESM.xlsx-M18-purple-Unnamed_27
Genes (7): UMPS MAT2B MRI1 SHMT2 LIAS MOCS3 DPH5

Column: 41380_2020_669_MOESM8_ESM.xlsx-ST4B-variant_details-Unnamed_8; 41380_2020_669_MOESM8_ESM.xlsx-ST4B-variant_details-Unnamed_12
Genes (107): NRXN2 ABCA7 TFR2 CARMIL3 TRIO CHD8 DMXL2 GIGYF1 DOCK1 CEP135 SSNA1 PREX1 ARHGEF10 MAP3K13 CADPS2 MTFR1 SETD1B TECTA RELN SLC38A12 RCAN2 GABRG3 RIC3 MYO9B PSD3 DNAJC6 HIVEP3 KIAA1549L NPM2 UNC5D PATJ MAST4 NUP133 RIMS1 CEP170B SCN8A SLC36A1 PROX2 AKAP9 RAB26 SLC6A1 CLTCL1 KCNA4 ERG RPL23A ETFB EHMT1 ZNF292 TBC1D24 HECTD4 NRP2 WIPF3 KLHL25 ASH1L DHRS13 DNAH10 CTNND2 PTPRN SEC14L2 FABP5 PLK5 SESTD1 ATP1A1 PNPLA7 NBEA DISP2 UTRN PTPRN2 CAPRIN1 SLC9A5 BRD4 CYFIP1 KCNAB2 SMG6 PPIA HIVEP2 SRCAP YTHDC2 VASH1 INSYN1 ARHGAP20 GABBR2 CAPS2 KMT2C PRRT2 PCDH19 VWA5B2 CASZ1 IRF2BPL SCN9A PCDH1 CTTNBP2 GRIK5 NEURL1 TERF2 SETBP1 AHCTF1 MED13 CHD7 TBC1D5 EIF3L GNB4 N4BP3 SETD5 KIF13B PALM3 PSD

Column: 41380_2020_669_MOESM8_ESM.xlsx-ST4B-variant_details-Unnamed_11
Genes (106): NBEA CTTNBP2 NRXN2 SLC9A5 AKAP9 SEC14L2 TFR2 ATP1A1 DOCK1 CHD7 ARHGAP20 TBC1D5 SMG6 RELN KIF13B TBC1D24 DHRS13 SLC6A1 PATJ SCN9A CADPS2 PROX2 PSD MAP3K13 CEP135 RIMS1 YTHDC2 MED13 EIF3L FABP5 AHCTF1 PALM3 MTFR1 MAST4 CASZ1 PREX1 INSYN1 GRIK5 CAPRIN1 GNB4 ZNF292 PNPLA7 SRCAP MYO9B SESTD1 NEURL1 GABRG3 SLC36A1 WIPF3 VASH1 KCNA4 SCN8A KIAA1549L TRIO ARHGEF10 CLTCL1 DMXL2 GIGYF1 UTRN DISP2 PCDH1 CARMIL3 ASH1L PRRT2 DNAH10 HECTD4 TERF2 RCAN2 RAB26 ERG NRP2 NPM2 PCDH19 RIC3 CHD8 HIVEP3 IRF2BPL RPL23A KCNAB2 SETD1B CTNND2 PLK5 PTPRN2 N4BP3 BRD4 CEP170B ETFB KMT2C EHMT1 TECTA GABBR2 ABCA7 SLC38A12 SSNA1 DNAJC6 NUP133 UNC5D SETD5 PPIA VWA5B2 KLHL25 PSD3 SETBP1 HIVEP2 PTPRN CAPS2

Column: 41380_2020_669_MOESM8_ESM.xlsx-ST4D-LoF_others-Unnamed_8; 41380_2020_669_MOESM8_ESM.xlsx-ST4D-LoF_others-Unnamed_12
Genes (29): PLD2 CATSPERG CACNA1H PGGHG CALHM2 BTN3A3 PKM WBP1 CCDC39 C9orf78 C1orf198 PWWP2B NID2 AUH ASPSCR1 TIGD4 TIGD6 SLC25A41 UBB STAP2 SHISA3 ARHGDIA OCIAD2 TMEM177 AGAP6 ZNF154 VTI1A MAPKAPK5 NGDN

Column: 41380_2020_669_MOESM8_ESM.xlsx-ST4D-LoF_others-Unnamed_11
Genes (28): WBP1 PWWP2B AGAP6 AUH UBB NID2 MAPKAPK5 CATSPERG PKM BTN3A3 CACNA1H C9orf78 TIGD6 ZNF154 SHISA3 STAP2 OCIAD2 PLD2 ARHGDIA SLC25A41 PGGHG TIGD4 TMEM177 C1orf198 VTI1A CALHM2 NGDN ASPSCR1
